Paper: PMC9037554
Source: Rummagene, which extracts columns of genes from supplementary tables. Genes are given as human symbols even where the study used another organism, and not in the table's order.

Column: KAUP_A_1960116_SM1330.xlsx-FmT-RAB7_high_conf_int-Dataset_S1; KAUP_A_1960116_SM1329.xlsx-FmT-RAB7_high_conf_int-Dataset_S1; KAUP_A_1960116_SM1328.xlsx-FmT-RAB7_high_conf_int-Dataset_S1
Caption: Supplemental Material  Click here for additional data file
Genes (528): AAAS ABCC4 ABCD3 ACBD3 ACBD5 ACSL4 ACTR10 ADAM17 ADAM22 ADGRL2 AKAP1 AKAP11 AKAP12 ALDH3A2 ANGEL1 ANKLE2 ANKRD27 ANKRD46 ANKRD50 ANKS6 ANO6 AP1G1 APBB1 APBB2 APPL2 ARFGEF1 ARFGEF2 ARFGEF3 ARFIP1 ARFIP2 ARL6IP5 ARMCX3 ATF6 ATF6B ATG2A ATG2B ATL1 ATP4A ATP6AP1 ATP6AP2 ATP6V1F ATP6V1G1 ATP7A ATP7B ATP9A AUP1 B9D1 BAG6 BCAP31 BCAT2 BCL2L13 BET1 BET1L BICD1 BLOC1S1 BLOC1S2 BLTP3A BNIP1 BORCS5 BORCS6 BTRC C19orf25 C9orf72 CALM2 CAMLG CAPNS1 CAV1 CCDC47 CCZ1B CDC42BPA CDCA3 CDK5RAP3 CDKAL1 CEMIP2 CHM CHML CISD1 CISD2 CKAP4 CLCC1 CLCN7 COG2 COG3 COG4 COG6 COG7 CPD CPNE8 CPT2 CTDSP2 CTNND1 CXADR CYP51A1 DCTN4 DDRGK1 DDX54 DEF8 DENND4A DENND4C DEPDC5 DGKE DHRS7 DHX57 DIAPH2 DMXL1 DMXL2 DNAJC1 DNAJC13 DNAJC16 DOCK6 DOP1B DSG2 DST ECE1 EFNB1 EIF2AK3 EIF3C EMC1 EMC2 EMC3 EMC4 EMC7 EMC8 EMD EPHA2 ESYT1 ESYT2 EXD2 EXOC7 FADS2 FAF2 FAM135A FAM171A1 FBXW11 FIG4 FKBP15 FKBP8 FLCN FLOT2 FMN2 FNDC3A FNIP1 FNIP2 FURIN FYCO1 GBF1 GCC1 GDI2 GGCX GLE1 GLG1 GOLGA2 GOLGA3 GOLGA4 GOLGA5 GOLGB1 GOPC GORAB GORASP2 GOSR1 GOSR2 GPAT4 GPD2 GPHN GPHRA GPRIN1 GRAMD1A GRIPAP1 HEATR5B HLA-C HMOX2 HPS3 HS1BP3 IGF2R IMMT INF2 ITCH ITGA5 ITGA6 ITGAV ITGB1 ITPR1 ITPR2 ITPR3 JAM3 JPH1 JUP KDELR1 KIAA0319L KIDINS220 KIF16B KIF1A KIRREL1 KPNA5 KTN1 KXD1 LAMTOR1 LAMTOR2 LAMTOR3 LAMTOR4 LBR LEMD3 LETM1 LMAN1 LNPEP LNPK LPCAT3 LRBA LRCH3 LRCH4 LRIG1 LRIG2 LRIG3 LRP2 LRP5 LRP8 LTAP1 LYST MACO1 MAD2L1 MADD MARVELD2 MAVS MBOAT7 MCAM MEGF8 MFF MIGA1 MIOS MMGT1 MON1A MON2 MOSPD2 MTDH MTFR1 MXRA7 NBAS NBEA NDC1 NDUFB9 NDUFS4 NECTIN2 NEO1 NETO2 NISCH NOTCH2 NPC1 NUP155 NUP210 NUP35 NUP42 OCIAD1 OCLN OSBPL10 OSBPL11 OSBPL1A OSBPL3 OSBPL8 OSBPL9 PARP16 PCDH7 PDE3B PDE8A PDXDC1 PDZD8 PEX1 PEX13 PEX6 PI4K2A PI4KA PI4KB PIGK PIGS PIGT PIGU PIK3R1 PIK3R2 PIK3R4 PIKFYVE PKMYT1 PLD1 PLEKHA1 PLEKHM1 PLEKHM2 PLEKHM3 PLXNA1 PLXNB2 POMGNT1 POR PPFIBP1 PPP1R15B PREB PRKAA2 PRKD3 PRMT7 PROSER1 PRR11 PTPN1 PTPN13 RAB11FIP5 RAB23 RAB29 RAB7A RABGAP1 RABL3 RAI14 RALGAPA1 RASAL2 RASSF5 RBSN REEP4 REEP5 RETREG1 RETSAT RGP1 RHBDD2 RHBDD3 RIC1 RIMOC1 RINT1 RMC1 RMDN3 RNF121 ROCK2 ROGDI RPS6KC1 RPTOR RRAGA RRAGC RRBP1 RTN1 RTN3 RTN4 RUFY2 RUFY3 RUNDC3B SACK1B SAMM50 SAR1B SCAMP1 SCAMP2 SCAMP3 SCAP SCARB1 SCD SCD5 SCFD1 SCFD2 SCIN SCRN1 SCYL3 SEC16A SEC22B SEC23A SEC24B SEC61B SEC63 SEH1L SEMA4C SFT2D3 SGPL1 SH3BP4 SLC12A2 SLC12A4 SLC12A6 SLC12A7 SLC1A1 SLC26A2 SLC27A4 SLC29A1 SLC30A5 SLC30A6 SLC30A7 SLC33A1 SLC35A2 SLC35E1 SLC38A1 SLC38A2 SLC39A10 SLC3A2 SLC4A2 SLC4A7 SLC6A15 SLC7A2 SMAD2 SMCR8 SNAP23 SNAP47 SNAPIN SNX1 SNX11 SNX14 SNX17 SNX19 SNX2 SNX29 SNX3 SNX30 SNX4 SOAT1 SPG11 SPG21 SREBF2 SRPRA SRPRB ST7 STARD3 STBD1 STEAP3 STIM1 STIM2 STK11IP STOM STT3B STX10 STX12 STX18 STX5 STX6 STX7 STX8 STXBP5 SUN1 SUN2 SV2A SYNE2 TACC1 TAPT1 TBC1D15 TBC1D22A TBC1D5 TDRKH TEX2 TEX264 TMCO1 TMED8 TMEM106B TMEM106C TMEM131 TMEM131L TMEM161A TMEM201 TMEM209 TMEM214 TMEM38B TMEM43 TMEM87A TMF1 TMOD3 TMPO TMX1 TOM1 TOMM20 TOR1AIP1 TOR1AIP2 TRABD TRAPPC10 TRAPPC12 TRAPPC2 TRIM13 TRIP11 TRPM7 TSC1 TSC2 TTC17 TYW1 TYW1B UBE2J1 UBXN4 UBXN8 USE1 USP32 USP33 UVRAG VAC14 VAMP2 VAMP7 VAMP8 VANGL1 VAPA VAPB VEZT VIPAS39 VKORC1L1 VMA21 VMP1 VPS13A VPS13B VPS13C VPS13D VPS16 VPS18 VPS26A VPS26B VPS26C VPS33A VPS33B VPS35 VPS35L VPS41 VPS45 VPS8 VRK2 VTI1B WASHC1 WASHC2C WASHC3 WASHC4 WASHC5 WDR24 WDR41 WDR45 WDR59 WDR6 WDR7 WDR81 WDR91 WFS1 WWOX YIPF3 YKT6 YME1L1 ZC3HAV1 ZDHHC13 ZFYVE16 ZFYVE27 ZFYVE9 ZW10
